Source: Rummagene, which extracts columns of genes from supplementary tables. Genes are given as human symbols even where the study used another organism, and not in the table's order.

Genes (146): SOX3 MYNN ZNF786 ZNF225 PRDM9 ZNF740 NR1H4 ZNF182 TF HEY1 KLF14 KLF7 ZNF180 ARID3B SOX14 LEF1 SOX10 KLF9 RELA ZNF543 POU1F1 SP3 SP4 ATF4 EGR1 HOXA13 BMAL1 KLF12 ZNF487 FOS ZZZ3 KLF5 BACH1 ZNF879 TFE3 CDX2 EGR2 ZNF641 MAX LMX1B ZNF707 ZNF570 SOX4 TCF7 FOXC1 ZNF394 HOXC12 HEY2 VEZF1 SOX13 ZNF28 SKOR2 JUN LBX1 MYC SP9 ZNF75D ZNF433 SOX17 BHLHE40 KLF10 NFE2L1 ZNF287 KLF2 ZNF621 SOX30 CDX4 USF1 SKOR1 CDX1 ISX PBX3 FOSL1 CREB5 MXI1 ZNF429 KLF13 SP1 REL ZNF8 FOSL2 BATF JDP2 SOX5 ZNF350 KLF4 ZNF613 ZNF22 HOXD10 ATF2 POU5F1 HOXA4 SOX9 CREM ATF7 HLF CTCFL ARNT2 ZNF791 PRDM6 NFIL3 PATZ1 ZNF281 ANHX CREB3L4 BCL6 ZNF444 JUND ZNF653 NFAT5 HOXC13 CLOCK CPEB1 MAZ ZNF17 ZNF81 ZNF468 ESRRG ZNF384 GLIS2 SOX18 CREB1 SOX7 ZNF101 SP7 FOXR2 KLF11 ZNF492 CEBPA FOSB HOXC10 ZSCAN5A HOXD9 ZNF619 VENTX MITF SP8 BACH2 ZNF235 ZNF121 RFX5 EGR3 ESR2 JUNB SIX2 SOX6
Column: media-3.xlsx-Sheet1-Unnamed_10

Genes (219): PPP1R26 CHRNA3 ZC3H7B CILP2 ADGRV1 PALS2 BCL11B MAU2 NRBP2 AKAP6 PCDHA1 EFNA5 GMEB1 PRKD1 TRPM6 TMEM219 UBE2D2 LPCAT4 PPP1R13B ATP2A2 EPN2 IGSF9B OPCML FHIT DPP4 GNL3 DPYD MAP1A PTGIS CNNM3 TRIM9 IQANK1 KCNB1 RIMS1 PTPRF GABBR2 CEP170 CLU CACNA1C SNAP91 VRK2 CUL9 BRINP2 TYW5 TMX1 PCBP2 ALMS1 RGS6 CTNNA2 LRP1 ZEB2 ARL3 GPM6A PLCH2 DLX1 CNOT1 FUT9 GRIN2A TSNARE1 ACTR1B TTC12 RERE ADGRB3 DRD2 ATXN7 SLCO6A1 ARL5B PAK6 DGKI XRCC6 ELAC2 NRGN MSRA TBC1D15 MDK SRPK2 TRANK1 MAP7D1 KCNG2 ATG13 CREB3L1 CENPM MED19 OPRD1 AMBRA1 NGEF CDK2AP1 MAN2A2 EP300 B9D1 GIGYF2 BBX CACNA1I GSDME CXXC5 UNC45A ARHGAP44 TEKT2 NEK4 QPCT CNNM2 ZNF804A PPP1R16B PTPRT SLC4A10 NPTXR SEC11A SLC66A2 GRM3 ACO2 SP1 RBMS3 AP3B2 SH3RF1 TEF MAD1L1 PLK2 FAHD2B TCF4 MYT1L SDCCAG8 PLCL2 KANSL1 HSPA9 AGO3 CACNB2 KLF12 HCN1 NAB2 CHRNA5 ERBB4 RBM26 AKT3 SGCD PPP2R3A MTRFR MPHOSPH9 ZNF823 CBX6 SORCS3 ZNF536 FURIN GALNT10 HOMER2 MEI1 CNTN4 VPS45 ZSWIM6 ALG12 NT5C2 FOXP1 ITIH4 IRF3 STAG1 RNF38 SCRIB BORCS7 DCC TBC1D5 ABCB1 PLEKHO1 TCF20 SPOCK3 SNORC MMP16 PRKD3 DRC4 NMB TRAPPC3 L3MBTL2 ITIH1 NSUN6 CCDC92 EXOC4 TAOK2 CNOT7 SCAF1 DESI1 PITPNM2 CUL3 LETM2 PBRM1 EPPK1 CSMD1 PFDN1 EIF3B ESPL1 SDR9C7 GRAMD1B EPHX2 MAIP1 PCGF3 NEK1 PPDPF TXNRD1 CALN1 CSDC2 CYP7B1 DGKZ DOC2A PUF60 ANKRD63 ZDHHC5 C2orf69 ETF1 GATAD2A PDE4B PRMT1 SPATS2L TMEM131 GALNT2 KLF6 SLC39A8 SF3B1 ANKS1B MFAP3 IMMP2L SNX19 ZDHHC2
Column: media-6.xlsx-Sheet1-Unnamed_17

Genes (95): IST1 DAGLA LRFN5 BSN SAMD5 FADS2 PAX5 FARP1 L3MBTL2 IL2 SLC12A5 PHLDB1 VRK2 TCTN1 BLTP1 KLHDC8B SIM1 AREL1 SPPL3 DCC ATP2A2 IFT81 SOX5 B3GLCT RTN1 GRM5 TCF4 CACNA1E AGBL4 SEMA6D ZCCHC7 LPIN3 CYP7B1 ELP4 MYO18A STK24 ESR2 RSRC1 EP300 ZDHHC5 SHISA9 CABP1 MTHFD1 DENND1B SYNE2 PLCG1 NRDC CELF4 LIN28B BEND4 METTL9 NCOA5 KDM3A SHANK2 ELAVL2 KCNG2 PMFBP1 COP1 CTTNBP2 HTT ZNF536 HSPH1 SPRY2 SORCS3 RERE RBFOX1 EMILIN3 ASTN2 MAD1L1 TMEM106B MSRA EYS DENND1A USP4 ELAVL4 PPTC7 C3orf62 FADS1 ADARB2 PCDH9 PCLO OLFM4 PAX6 SCYL1 DRD2 FHIT CIMIP7 PIPOX MYRF TMEM161B LTBP3 DCDC1 ARB2A ANAPC7 TMEM42
Column: media-7.xlsx-Sheet1-Unnamed_17

Genes (77): DYDC2 CNN2 SPI1 CLU TLCD3B CTSB ABI3 PSMC3 SLC24A4 EPHX2 MS4A6A MS4A3 PRXL2A GAK RASGEF1C FDFT1 KLF16 TREM1 ATP8B3 MAPT PTK2B PILRA APH1B LILRA5 TREML2 ABCA7 FIMP1 ADAMTS4 LOC112694756 PRSS36 BIN1 CSNK1G2 PRDM7 FCER1G DEDD ABCA1 RAPSN PPOX ADAMTS1 DGKQ CD2AP CD55 FBXO33 ACE FERMT2 NDUFAF6 CR1 OPLAH ARHGAP45 SLC26A1 DOC2A CA12 INPP5D PLEC MS4A4A ANK3 MS4A6E ATP8B4 SHARPIN TSPAN14 REXO1 KANSL1 SORL1 ADAM10 TSPOAP1 SNX31 GRN PLD2 SPATC1 KAT8 MME CSTF1 TMEM175 JAZF1 BCKDK CASS4 OARD1
Column: media-8.xlsx-Sheet1-Unnamed_17

Paper: PMC10827166
